Paper: PMC3371645
Gene lists read by software from the paper's tables and supplementary files (Rummagene). Names were converted to human gene symbols, whatever the organism studied; row order is not kept.

Column: v1.xml-Table_1-LikeliestCandidate_gene
Genes (25): AFF3, BLK, CCL21, CCR6, CD28, CD40, CTLA4, FCGR2A, IL2RA, IL2RB, IRF5, MACIR, PRDM1, PRKCQ, PTPN22, PTPRC, PXK, RBPJ, REL, SPRED2, STAT4, TAGAP, TNFAIP3, TNFRSF14, TRAF6
